Paper: PMC3580321
Gene lists read by software from the paper's tables and supplementary files (Rummagene). Names were converted to human gene symbols, whatever the organism studied; row order is not kept.

Column: srep01328.nxml--Ratio
Caption: mass spectrometric analysis (Methods). From replicate samples a total of 1299 unique proteins (Supplementary **Table 1**)  Quantitative perturbations in the mitochondrial proteome following infection of THP-1 cells with either H37Ra or with H37Rv. Table lists the THP-1 cell mitochondrial proteins whose levels were affected by greater than 10-fold, relative to that in uninfected cells, following infection with either H37Ra or H37Rv. Here, ND denotes absence of that protein in cells infected with relevant Mtb strain, while the value of 100 indicates those proteins that were undetectable in uninfected cells. Further details are provided in the textProtein IdentityACSL4ATP5BUQCRHDLDHCLS1ACAT1ATP5A1OAS2PRDX3ACSL1HADHAVDAC2ATP5OPRDX1ATAD3ASQRDL
Genes (16): ACAT1, ACSL1, ACSL4, ATAD3A, ATP5F1A, ATP5F1B, ATP5PO, DLD, HADHA, HCLS1, OAS2, PRDX1, PRDX3, SQOR, UQCRH, VDAC2
